Source: Rummagene, which extracts columns of genes from supplementary tables. Genes are given as human symbols even where the study used another organism, and not in the table's order.

Genes (5): BGLAP, SPP1, TNFRSF11B, THY1, ANPEP
Column: ijms-19-04033.nxml--Gene_Protein
Caption: expression analysis was evaluated with enzyme-linked immunosorbent assay (ELISA). The ELISAs are listed in **Table 2**  Used and primer (Qiagen, Hilden, Germany) and enzyme-linked immunosorbent assay (ELISA)-Kits (abcam, Cambridge, England)Stem Cell MarkerANPEP/CD13CD44THY1/CD90alkaline phosphataseOsteogenic MarkerRUNX2TNFSF11/RANKLosteoprotegerinosteopontinosteocalcinHousekeeping GenesRPLP0B2MGAPDHHPRT1ACTB

Paper: PMC6321152
